Paper: PMC4355402
Gene lists read by software from the paper's tables and supplementary files (Rummagene). Names were converted to human gene symbols, whatever the organism studied; row order is not kept.

Column: v1.xml-Table_2-Gene
Genes (8): FOS, CX3CL1, PSPH, PLA2G4A, MT1H, SCGB1A1, FOXM1, BMP2

Column: v1.xml-Table_3-Gene
Genes (17): THAP11, BET1, FCER1G, LDB2, PRCC, NUP93, UBA1, PRKAG1, PHF1, KRAS, NNAT, FOSL1, GNS, NFIB, EDNRB, DGKD, CTH
